Gene lists read by software from the paper's tables and supplementary files (Rummagene). Names were converted to human gene symbols, whatever the organism studied; row order is not kept.

Genes (26): TNFSF10, GNAI2, GNAS, DLL1, COL1A2, JAG2, SPP1, CALM1, PDGFC, TGFB1, PSEN1, CD34, CD24, ST6GAL1, HLA-C, SERPING1, COL1A1, ANGPT2, KNG1, FN1, FAT4, JAG1, VEGFC, DLL4, ANGPT1, VCAN
Column: Table_7.xlsx-L-R_Pericytes_EC-Pericytes
Caption: reveals different interactions when comparing borderline to TCMR ( Figures 4C, D ) ( **Supplementary Tables 7, 8**)  Click here for additional data file

Genes (12): ADCY1, CD22, FLT4, TNFRSF10D, DCHS1, CD109, TIE1, NOTCH4, S1PR1, BDKRB2, SELP, CALCR
Column: Table_7.xlsx-L-R_Pericytes_EC-EC
Caption: reveals different interactions when comparing borderline to TCMR ( Figures 4C, D ) ( **Supplementary Tables 7, 8**)  Click here for additional data file

Genes (21): GNAI2, SEMA3C, UBA52, ANXA1, CCL5, HSP90B1, ANGPT2, UBC, SELPLG, HMGB1, PTMA, B2M, RPS27A, IRAK4, VEGFA, GNAS, ANGPT1, UBB, CALM1, SEMA3B, QDPR
Column: Table_7.xlsx-L-R_T_cells_EC-T_cells
Caption: reveals different interactions when comparing borderline to TCMR ( Figures 4C, D ) ( **Supplementary Tables 7, 8**)  Click here for additional data file

Genes (12): TLR4, TEK, GRM7, THBD, DYSF, TBXA2R, ESAM, NRP2, ADCY1, LILRB2, VIPR1, CALCR
Column: Table_7.xlsx-L-R_T_cells_EC-EC
Caption: reveals different interactions when comparing borderline to TCMR ( Figures 4C, D ) ( **Supplementary Tables 7, 8**)  Click here for additional data file

Paper: PMC10102512 (part 3 of 3)
